Gene lists read by software from the paper's tables and supplementary files (Rummagene). Names were converted to human gene symbols, whatever the organism studied; row order is not kept.

Genes (27): TIMP1, COL1A2, RAC1, ITGAV, ACTA2, RHOA, TGFBR3, FGF2, SERPINE1, MIF, COL1A1, COL5A2, CXCL2, IL6ST, ITGA1, PTGS2, ITGB1, VEGFA, FGF7, ITGA2, CTSK, MMP2, GAPDH, COL3A1, MMP1, MAPK1, ITGA4
Column: mmc2.xlsx-1_Gene_Table-Unnamed_3; mmc2.xlsx-2_Raw_Ct_values-Unnamed_1; mmc2.xlsx-4_Average_Ct-Symbol; mmc2.xlsx-5_Average_Delta_Ct-Symbol; mmc2.xlsx-6_2_-Avg_Delta_Ct-Symbol; and 4 more
Caption: for downstream analyses. This resulted in 26 genes that could be reliably quantified, see **Data S1**  Data S1. Raw data and analyses of wound healing qPCR microarray, related to Figure 7

Genes (26): RHOA, SERPINE1, MMP1, MIF, MMP2, ITGAV, CXCL2, ITGA4, COL3A1, PTGS2, COL1A1, ITGA1, ITGB1, ITGA2, ACTA2, TGFBR3, TIMP1, FGF7, VEGFA, IL6ST, FGF2, COL1A2, RAC1, CTSK, MAPK1, COL5A2
Column: mmc2.xlsx-3_Summary_of_Results-Unnamed_1
Caption: for downstream analyses. This resulted in 26 genes that could be reliably quantified, see **Data S1**  Data S1. Raw data and analyses of wound healing qPCR microarray, related to Figure 7

Paper: PMC9932487
